Gene lists read by software from the paper's tables and supplementary files (Rummagene). Names were converted to human gene symbols, whatever the organism studied; row order is not kept.

Genes (5): GTPBP2 MAD2L1BP MRPS18A RSPH9 VEGFA
Column: Table_4.xlsx-C1_amp_genes_conf_90-6p21_1
Caption: loci, such as 11q13.3 and 9p21.3, only had no significant amplification in C1 ( **Supplemental Tables 4**)  Click here for additional data file

Genes (30): AKAP9 ANKIB1 ASB4 BET1 CALCR CASD1 CDK6 COL1A2 CYP51A1 ERVW-1 FAM133B GATAD1 GNG11 GNGT1 HEPACAM2 KRIT1 LRRD1 MTERF1 PEG10 PEX1 PON1 PON2 PON3 PPP1R9A RBM48 SAMD9 SAMD9L SGCE TFPI2 VPS50
Column: Table_4.xlsx-C2_amp_genes_conf_90-7q21_3
Caption: loci, such as 11q13.3 and 9p21.3, only had no significant amplification in C1 ( **Supplemental Tables 4**)  Click here for additional data file

Genes (27): APPBP2 BCAS3 CA4 CHCT1 CLTC DHX40 GDPD1 HEATR6 HSF5 MTMR4 PPM1D PPM1E PRR11 PTRH2 RAD51C RNF43 RNFT1 RPS6KB1 SEPTIN4 SKA2 SMG8 TEX14 TRIM37 TUBD1 USP32 VMP1 YPEL2
Column: Table_4.xlsx-C2_amp_genes_conf_90-17q23_1
Caption: loci, such as 11q13.3 and 9p21.3, only had no significant amplification in C1 ( **Supplemental Tables 4**)  Click here for additional data file

Genes (24): ANKRD46 ATP6V1C1 AZIN1 BAALC CTHRC1 DCAF13 DCSTAMP DPYS FZD6 GRHL2 KLF10 LRP12 NCALD ODF1 PABPC1 RIMS2 RNF19A RRM2B SLC25A32 SNX31 SPAG1 UBR5 YWHAZ ZNF706
Column: Table_4.xlsx-C2_amp_genes_conf_90-8q22_3
Caption: loci, such as 11q13.3 and 9p21.3, only had no significant amplification in C1 ( **Supplemental Tables 4**)  Click here for additional data file

Genes (5): AGAP2 CDK4 CYP27B1 OS9 TSPAN31
Column: Table_4.xlsx-C2_amp_genes_conf_90-12q14_1
Caption: loci, such as 11q13.3 and 9p21.3, only had no significant amplification in C1 ( **Supplemental Tables 4**)  Click here for additional data file

Genes (45): ANKRD54 BAIAP2L2 C1QTNF6 C22orf23 CARD10 CBY1 CDC42EP1 CSNK1E CYTH4 DDX17 DMC1 DNAL4 EIF3L ELFN2 FAM227A GALR3 GCAT GGA1 GTPBP1 H1-0 IL2RB JOSD1 KCNJ4 KDELR3 LGALS1 LGALS2 MAFF MFNG MICALL1 NOL12 PDXP PICK1 PLA2G6 POLR2F RAC2 SH3BP1 SLC16A8 SOX10 SSTR3 SUN2 TMEM184B TMPRSS6 TOMM22 TPTEP2-CSNK1E TRIOBP
Column: Table_4.xlsx-C2_amp_genes_conf_90-22q13_1
Caption: loci, such as 11q13.3 and 9p21.3, only had no significant amplification in C1 ( **Supplemental Tables 4**)  Click here for additional data file

Genes (13): ADNP ATP9A BCAS4 DPM1 KCNG1 MOCS3 NFATC2 PARD6B RIPOR3 SALL4 TSHZ2 ZFP64 ZNF217
Column: Table_4.xlsx-C2_amp_genes_conf_90-20q13_2
Caption: loci, such as 11q13.3 and 9p21.3, only had no significant amplification in C1 ( **Supplemental Tables 4**)  Click here for additional data file

Genes (33): AK3 BRD10 CD274 CDC37L1 DMRT1 DMRT2 DMRT3 DOCK8 ERMP1 FOXD4 GLIS3 INSL4 INSL6 JAK2 KANK1 KCNV2 MLANA PDCD1LG2 PLGRKT PLPP6 PUM3 RANBP6 RCL1 RFX3 RIC1 RLN1 RLN2 SLC1A1 SMARCA2 SPATA6L VLDLR WASHC1 ZNG1A
Column: Table_4.xlsx-C2_amp_genes_conf_90-9p24_2
Caption: loci, such as 11q13.3 and 9p21.3, only had no significant amplification in C1 ( **Supplemental Tables 4**)  Click here for additional data file

Genes (15): ASPM C1orf53 CFH CFHR1 CFHR2 CFHR3 CFHR4 CFHR5 CRB1 DENND1B F13B KCNT2 LHX9 NEK7 ZBTB41
Column: Table_4.xlsx-C2_amp_genes_conf_90-1q31_3
Caption: loci, such as 11q13.3 and 9p21.3, only had no significant amplification in C1 ( **Supplemental Tables 4**)  Click here for additional data file

Genes (44): ADAM17 ADI1 ALLC ASAP2 ATP6V1C2 CIMIP5 CMPK2 COLEC11 CPSF3 CYS1 DCDC2C E2F6 EIPR1 GREB1 GRHL1 HPCAL1 IAH1 ID2 ITGB1BP1 KCNF1 KIDINS220 KLF11 LPIN1 MBOAT2 MYT1L NOL10 NTSR2 ODC1 PDIA6 PXDN RNASEH1 RNF144A ROCK2 RPS7 RRM2 RSAD2 SLC66A3 SNTG2 SOX11 TAF1B TPO TRAPPC12 TRIB2 YWHAQ
Column: Table_4.xlsx-C2_amp_genes_conf_90-2p25_1
Caption: loci, such as 11q13.3 and 9p21.3, only had no significant amplification in C1 ( **Supplemental Tables 4**)  Click here for additional data file

Genes (66): AARD ADCY8 ANXA13 ASAP1 ATAD2 C8orf76 CCN4 COL14A1 COLEC10 CYRIB DEPTOR DERL1 DNAAF11 DSCC1 EFR3A EIF3H ENPP2 EXT1 FAM91A1 FBXO32 FER1L6 GSDMC HAS2 HHLA1 KCNQ3 KLHL38 LRATD2 MAL2 MED30 MRPL13 MTBP MTSS1 MYC NDRG1 NDUFB9 NSMCE2 NTAQ1 OC90 PHF20L1 POU5F1B RAD21 RNF139 SACK1A SAMD12 SLA SLC30A8 SNTB1 SQLE ST3GAL1 TAF2 TATDN1 TBC1D31 TG TMEM65 TMEM71 TNFRSF11B TRIB1 TRPS1 TYW2 UTP23 WASHC5 ZFAT ZHX1 ZHX1-C8orf76 ZHX2 ZNF572
Column: Table_4.xlsx-C3_amp_genes_conf_90-8q24_13
Caption: loci, such as 11q13.3 and 9p21.3, only had no significant amplification in C1 ( **Supplemental Tables 4**)  Click here for additional data file

Genes (43): ABCC4 BIVM BIVM-ERCC5 CLDN10 CLYBL DCT DNAJC3 DOCK9 DZIP1 ERCC5 FARP1 FGF14 GGACT GPC5 GPC6 GPR18 GPR180 GPR183 HS6ST3 IPO5 ITGBL1 LRTM3 MBNL2 METTL21C NALCN OXGR1 PCCA POGLUT2 RAP2A RNF113B SLC10A2 SLC15A1 SOX21 STK24 TEX30 TGDS TM9SF2 TMTC4 TPP2 UBAC2 UGGT2 ZIC2 ZIC5
Column: Table_4.xlsx-C3_amp_genes_conf_90-13q32_3
Caption: loci, such as 11q13.3 and 9p21.3, only had no significant amplification in C1 ( **Supplemental Tables 4**)  Click here for additional data file

Genes (144): ABCB10 ACTA1 ACTN2 ADSS2 AGT AHCTF1 AKT3 ARID4B ARV1 B3GALNT2 BECN2 C1orf198 CAPN9 CATSPERE CCSAP CEP170 CHML CHRM3 CNST COA6 COG2 COX20 DESI2 DISC1 DRC8 EDARADD EGLN1 ERO1B EXO1 EXOC8 FAM89A FH FMN2 FSAF1 GALNT2 GCSAML GGPS1 GNG4 GNPAT GPR137B GREM2 H2AC25 H2BC26 H3-4 HEATR1 HNRNPU IRF2BP2 KCNK1 KIF26B KMO LGALS8 LYPD8 LYST MAP10 MAP1LC3C MAP3K21 MT1HL1 MTR NID1 NLRP3 NTPCR NUP133 OBSCN OPN3 OR11L1 OR13G1 OR14A16 OR14C36 OR14I1 OR1C1 OR2AK2 OR2B11 OR2C3 OR2G2 OR2G3 OR2G6 OR2L13 OR2L2 OR2L3 OR2L5 OR2L8 OR2M2 OR2M3 OR2M4 OR2M5 OR2M7 OR2T1 OR2T10 OR2T11 OR2T12 OR2T2 OR2T27 OR2T29 OR2T3 OR2T33 OR2T34 OR2T35 OR2T4 OR2T5 OR2T6 OR2T8 OR2W3 OR6F1 PCNX2 PGBD2 PGBD5 PLD5 RAB4A RBM34 RGS7 RHOU RNF187 RYR2 SCCPDH SDCCAG8 SH3BP5L SIPA1L2 SLC35F3 SMYD3 SPMIP3 SPRTN TAF5L TARBP1 TBCE TFB2M TOMM20 TRIM11 TRIM17 TRIM58 TRIM67 TSNAX TTC13 URB2 VN1R5 WDR64 ZBTB18 ZNF124 ZNF496 ZNF669 ZNF670 ZNF672 ZNF692 ZNF695 ZP4
Column: Table_4.xlsx-C3_amp_genes_conf_90-1q42_2
Caption: loci, such as 11q13.3 and 9p21.3, only had no significant amplification in C1 ( **Supplemental Tables 4**)  Click here for additional data file

Genes (14): ADRM1 CABLES2 CDH4 GATA5 HRH3 LAMA5 LSM14B MTG2 OSBPL2 PSMA7 RBBP8NL RPS21 SS18L1 TAF4
Column: Table_4.xlsx-C3_amp_genes_conf_90-20q13_33
Caption: loci, such as 11q13.3 and 9p21.3, only had no significant amplification in C1 ( **Supplemental Tables 4**)  Click here for additional data file

Genes (133): AARD ABRA ANGPT1 ANKRD46 ATP6V0D2 ATP6V1C1 AZIN1 BAALC C8orf88 CA1 CA13 CA2 CA3 CALB1 CCNE2 CDH17 CFAP418 CIBAR1 CNBD1 CNGB3 COL14A1 COLEC10 COX6C CPNE3 CPQ CSMD3 CTHRC1 DCAF13 DCAF4L2 DCSTAMP DECR1 DEPTOR DPY19L4 DPYS DSCC1 E2F5 EBAG9 EIF3E EIF3H EMC2 ENPP2 ENY2 ERICH5 ESRP1 EXT1 FBXO43 FSBP FZD6 GDF6 GEM GRHL2 HAS2 INTS8 KCNS2 KCNV1 KLF10 LAPTM4B LRP12 LRRC69 LRRCC1 MAL2 MATN2 MED30 MMP16 MRPL13 MTBP MTDH MTERF3 NBN NCALD NDUFAF6 NECAB1 NIPAL2 NUDCD1 ODF1 OSGIN2 OSR2 OTUD6B OXR1 PABPC1 PDP1 PIP4P2 PKHD1L1 PLEKHF2 POLR2K POP1 PSKH2 PTDSS1 RAD21 RAD54B RALYL RBIS RBM12B RGS22 RIDA RIMS2 RIPK2 RMDN1 RNF19A RPL30 RRM2B RSPO2 RUNX1T1 SAMD12 SDC2 SLC25A32 SLC26A7 SLC30A8 SLC7A13 SNTB1 SNX31 SPAG1 STK3 SYBU TAF2 TMEM64 TMEM67 TMEM74 TNFRSF11B TP53INP1 TRHR TRIQK TRPS1 TSPYL5 UBR5 UQCRB UTP23 VIRMA VPS13B WWP1 YWHAZ ZFPM2 ZNF706
Column: Table_4.xlsx-C3_amp_genes_conf_90-8q22_2
Caption: loci, such as 11q13.3 and 9p21.3, only had no significant amplification in C1 ( **Supplemental Tables 4**)  Click here for additional data file

Genes (144): ABHD4 ACIN1 ADCY4 AJUBA ANG AP1G2 APEX1 ARHGEF40 BCL2L2 BCL2L2-PABPN1 C14orf119 C14orf93 CARMIL3 CBLN3 CCNB1IP1 CDH24 CEBPE CHD8 CHMP4A CIDEB CMA1 CMTM5 CPNE6 CTSG DAD1 DCAF11 DHRS1 DHRS2 DHRS4 DHRS4L2 EDDM3A EDDM3B EFS EMC9 FITM1 GMPR2 GZMB GZMH HAUS4 HNRNPC HOMEZ IL25 IPO4 IRF9 JPH4 KHNYN KLHL33 LRP10 LTB4R LTB4R2 MDP1 METTL17 METTL3 MMP14 MRPL52 MYH6 MYH7 NDRG2 NEDD8 NEDD8-MDP1 NFATC4 NGDN NOP9 NRL NYNRIN OR10G2 OR10G3 OR11G2 OR11H12 OR11H2 OR11H4 OR11H6 OR4E1 OR4E2 OR4K1 OR4K13 OR4K14 OR4K15 OR4K17 OR4K2 OR4K5 OR4L1 OR4M1 OR4N2 OR4N5 OR4Q3 OR5AU1 OR6S1 OSGEP OXA1L PABPN1 PARP2 PCK2 PIP4P1 PNP POTEG POTEM PPP1R3E PRMT5 PSMB11 PSMB5 PSME1 PSME2 RAB2B RABGGTA RBM23 REC8 REM2 RIPK3 RNASE1 RNASE10 RNASE11 RNASE12 RNASE13 RNASE2 RNASE3 RNASE4 RNASE6 RNASE7 RNASE8 RNASE9 RNF212B RNF31 RPGRIP1 SALL2 SDR39U1 SLC22A17 SLC39A2 SLC7A7 SLC7A8 STXBP6 SUPT16H TEP1 TGM1 THTPA TINF2 TM9SF1 TMEM253 TOX4 TPPP2 TSSK4 TTC5 ZFHX2 ZNF219
Column: Table_4.xlsx-C3_amp_genes_conf_90-14q11_2
Caption: loci, such as 11q13.3 and 9p21.3, only had no significant amplification in C1 ( **Supplemental Tables 4**)  Click here for additional data file

Genes (18): ASPM ATP6V1G3 C1orf53 CFH CFHR1 CFHR2 CFHR3 CFHR4 CFHR5 CRB1 DENND1B F13B KCNT2 LHX9 NEK7 NR5A2 PTPRC ZBTB41
Column: Table_4.xlsx-C3_amp_genes_conf_90-1q31_3
Caption: loci, such as 11q13.3 and 9p21.3, only had no significant amplification in C1 ( **Supplemental Tables 4**)  Click here for additional data file

Genes (5): NKD2 SLC12A7 SLC6A18 SLC6A19 TERT
Column: Table_4.xlsx-C4_amp_genes_conf_90-5p15_33
Caption: loci, such as 11q13.3 and 9p21.3, only had no significant amplification in C1 ( **Supplemental Tables 4**)  Click here for additional data file

Genes (178): AARD ADCK5 ADCY8 ADGRB1 AGO2 ANXA13 ARC ARHGAP39 ASAP1 ATAD2 BOP1 C8orf33 C8orf76 C8orf82 CATSPERQ CCDC166 CCN4 CHRAC1 COL14A1 COL22A1 COLEC10 COMMD5 CPSF1 CSMD3 CYC1 CYP11B1 CYP11B2 CYRIB DENND3 DEPTOR DERL1 DGAT1 DNAAF11 DSCC1 EBAG9 EEF1D EFR3A EIF3E EIF3H EMC2 ENPP2 ENY2 EPPK1 EXOSC4 EXT1 FAM135B FAM91A1 FBXL6 FBXO32 FER1L6 FOXH1 GFUS GLI4 GML GPAA1 GPIHBP1 GPR20 GPT GRINA GSDMC GSDMD HAS2 HGH1 HHLA1 HSF1 IQANK1 JRK KCNK9 KCNQ3 KCNV1 KHDRBS3 KIFC2 KLHL38 LRATD2 LRRC14 LRRC24 LY6D LY6E LY6H LY6K LYNX1 LYPD2 MAF1 MAFA MAL2 MAPK15 MED30 MROH1 MROH5 MROH6 MRPL13 MTBP MTSS1 MYC NAPRT NDRG1 NDUFB9 NRBP2 NSMCE2 NTAQ1 NUDCD1 OC90 OPLAH PARP10 PHF20L1 PKHD1L1 PLEC POU5F1B PPP1R16A PSCA PTK2 PTP4A3 PUF60 PYCR3 RAD21 RECQL4 RHPN1 RNF139 RPL8 RSPO2 SACK1A SACK1H SAMD12 SCRIB SCRT1 SCX SHARPIN SLA SLC30A8 SLC33A2 SLC39A4 SLC45A4 SLC52A2 SLURP1 SNTB1 SPATC1 SQLE ST3GAL1 SYBU TAF2 TATDN1 TBC1D31 TG THEM6 TIGD5 TMEM65 TMEM71 TMEM74 TNFRSF11B TONSL TOP1MT TRAPPC9 TRHR TRIB1 TRPS1 TSNARE1 TYW2 UTP23 VPS28 WASHC5 WDR97 ZC3H3 ZFAT ZFP41 ZFTRAF1 ZHX1 ZHX1-C8orf76 ZHX2 ZNF16 ZNF250 ZNF251 ZNF34 ZNF517 ZNF572 ZNF623 ZNF696 ZNF7 ZNF707
Column: Table_4.xlsx-C4_amp_genes_conf_90-8q24_22
Caption: loci, such as 11q13.3 and 9p21.3, only had no significant amplification in C1 ( **Supplemental Tables 4**)  Click here for additional data file

Genes (19): ANXA9 BNIPL C1orf56 CDC42SE1 CERS2 GABPB2 LYSMD1 MINDY1 MLLT11 PIP5K1A PRUNE1 PSMD4 SCNM1 SEMA6C SETDB1 TIPE2 TMOD4 TNFAIP8L2-SCNM1 VPS72
Column: Table_4.xlsx-C4_amp_genes_conf_90-1q21_3
Caption: loci, such as 11q13.3 and 9p21.3, only had no significant amplification in C1 ( **Supplemental Tables 4**)  Click here for additional data file

Genes (194): AANAT ACOX1 ACTG1 AFMID ALYREF ANAPC11 ARHGDIA ARL16 ARMC7 ASPSCR1 ATP5PD BAHCC1 BAIAP2 BIRC5 BTBD17 C1QTNF1 CANT1 CARD14 CASKIN2 CBX2 CBX4 CBX8 CCDC137 CCDC40 CCDC57 CD300A CD300C CD300E CD300LB CD300LD CD300LF CD7 CDC42EP4 CDK3 CDR2L CENPX CEP131 CEP295NL CHMP6 COG1 CPSF4L CSNK1D CYBC1 CYGB CYTH1 DCXR DNAH17 DNAI2 DUS1L EIF4A3 ENDOV ENGASE ENPP7 ERLN EVPL EXOC7 FAAP100 FADS6 FASN FBF1 FDXR FN3K FN3KRP FOXJ1 FOXK2 FSCN2 GAA GALK1 GALR2 GCGR GGA3 GPR142 GPRC5C GPS1 GRB2 GRIN2C H3-3B HEXD HGS HID1 IL40 ITGB4 JMJD6 JPT1 KCTD2 KIF19 LGALS3BP LLGL2 LMTK1 LRRC45 MAFG MCRIP1 METRNL METTL23 MFSD11 MGAT5B MIF4GD MRPL12 MRPL38 MRPL58 MRPS7 MTNAP1 MXRA7 MYADML2 MYO15B NARF NAT9 NDUFAF8 NHERF1 NOTUM NPB NPLOC4 NPTX1 NT5C NUP85 OGFOD3 OTOP2 OTOP3 OXLD1 P4HB PCYT2 PDE6G PGS1 PPP1R27 PRCD PRPSAP1 PVALEF PYCR1 QRICH2 QTGAL RAB37 RAB40B RAC3 RBFOX3 RECQL5 RFNG RHBDF2 RNF157 RNF213 RPL38 RPTOR SAP30BP SDK2 SEC14L1 SECTM1 SGSH SIRT7 SLC16A3 SLC16A5 SLC25A10 SLC25A19 SLC26A11 SLC38A10 SLC38A12 SLC39A11 SMIM5 SOCS3 SPHK1 SRP68 SRSF2 SSTR2 ST6GALNAC1 ST6GALNAC2 SUMO2 SYNGR2 TBC1D16 TBCD TEN1 TEPSIN TEX19 TIMP2 TK1 TMC6 TMC8 TMEM235 TMEM94 TNRC6C TRIM47 TRIM65 TSEN54 TSPAN10 TTYH2 UBALD2 UBE2O UNC13D UNK USH1G USP36 UTS2R VCF1 WBP2 WDR45B ZACN ZNF750
Column: Table_4.xlsx-C4_amp_genes_conf_90-17q25_1
Caption: loci, such as 11q13.3 and 9p21.3, only had no significant amplification in C1 ( **Supplemental Tables 4**)  Click here for additional data file

Genes (402): ABL2 ACBD6 ACKR1 ADAM15 ADAMTS4 ADAR ADCY10 AIM2 ALDH9A1 ANGPTL1 ANKRD45 APCS APOA2 APOBEC4 AQP10 ARHGAP30 ARHGEF11 ARHGEF2 ARPC5 ASH1L ASTN1 ATF6 ATP1A2 ATP1A4 ATP1B1 ATP8B2 AXDND1 B4GALT3 BCAN BGLAP BLZF1 BRINP2 C1orf105 C1orf21 C1orf226 CACNA1E CACYBP CADM3 CASQ1 CCDC181 CCDC190 CCT3 CD1A CD1B CD1C CD1D CD1E CD244 CD247 CD48 CD5L CD84 CENPL CEP350 CFAP126 CFAP141 CFAP45 CHRNB2 CHTOP CKS1B CLK2 COLGALT2 COP1 COPA CRABP2 CREB3L4 CREG1 CRP CRTC2 DAP3 DARS2 DCAF6 DCAF8 DCST1 DCST2 DDR2 DEDD DENND4B DHX9 DNM3 DPM3 DPT DUSP12 DUSP23 EDEM3 EFNA1 EFNA3 EFNA4 ENTREP3 ETV3 ETV3L F11R F5 FAM163A FAM20B FAM78B FASLG FCER1A FCER1G FCGR2A FCGR2B FCGR2C FCGR3A FCGR3B FCRL1 FCRL2 FCRL3 FCRL4 FCRL5 FCRL6 FCRLA FCRLB FDPS FIRRM FLAD1 FMO1 FMO2 FMO3 FMO4 GATAD2B GBA1 GLMP GLUL GON4L GORAB GPA33 GPATCH4 GPR161 GPR52 HAPLN2 HAX1 HCN3 HDGF HMCN1 HSD17B7 HSPA6 IER5 IFI16 IGSF8 IGSF9 IL6R ILDR2 ILF2 INSRR INTS3 IQGAP3 ISG20L2 ITLN1 ITLN2 IVL IVNS1ABP JTB KCNJ10 KCNJ9 KCNN3 KHDC4 KIAA0040 KIAA1614 KIFAP3 KIRREL1 KLHDC9 KLHL20 KPLCE KPRP KRTCAP2 LAMC1 LAMC2 LAMTOR2 LCE1A LCE1B LCE1C LCE1D LCE1E LCE1F LCE2A LCE2B LCE2C LCE2D LCE4A LCE6A LELP1 LENEP LHX4 LMNA LMX1A LRRC52 LRRC71 LTAP1 LY9 MAEL MEF2D METTL13 METTL18 METTL25B MEX3A MGST3 MNDA MPC2 MPZ MPZL1 MR1 MROH9 MRPL24 MRPS14 MSTO1 MTX1 MUC1 MYOC NAXE NCF2 NCSTN NDUFS2 NECTIN4 NES NHLH1 NIBAN1 NIT1 NME7 NMNAT2 NOS1AP NPHS2 NPL NPR1 NR1I3 NTMT2 NTRK1 NUF2 NUP210L OLFML2B OR10J1 OR10J5 OR10K1 OR10K2 OR10R2 OR10T2 OR10X1 OR10Z1 OR6K2 OR6K3 OR6K6 OR6N1 OR6N2 OR6P1 OR6Y1 PAPPA2 PAQR6 PBX1 PBXIP1 PCP4L1 PEA15 PEAR1 PEX19 PFDN2 PGLYRP3 PGLYRP4 PIGC PIGM PKLR PMF1 PMF1-BGLAP PMVK POGK POU2F1 POU5F1B PPOX PRCC PRDX6 PRR9 PRRC2C PRRX1 PYGO2 PYHIN1 QSOX1 RAB13 RAB25 RABGAP1L RALGPS2 RASAL2 RC3H1 RCSD1 RGL1 RGS16 RGS4 RGS5 RGS8 RGSL1 RHBG RIT1 RNASEL RNF2 RPS27 RUSC1 RXFP4 RXRG S100A1 S100A12 S100A13 S100A14 S100A16 S100A2 S100A3 S100A4 S100A5 S100A6 S100A7 S100A7A S100A8 S100A9 SCAMP3 SCYL3 SDHC SEC16B SELE SELL SELP SEMA4A SERPINC1 SFT2D2 SH2D1B SH2D2A SHC1 SHCBP1L SHE SLAMF1 SLAMF6 SLAMF7 SLAMF8 SLAMF9 SLC19A2 SLC25A44 SLC27A3 SLC39A1 SLC50A1 SLC9C2 SMCP SMG5 SMG7 SNAPIN SOAT1 SPATA46 SPRR1A SPRR1B SPRR2A SPRR2B SPRR2D SPRR2E SPRR2F SPRR2G SPRR3 SPRR4 SPTA1 SSR2 STX6 SUCO SWT1 SYT11 TADA1 TAGLN2 TBX19 TDRD10 TDRD5 TEDDM1 TEX35 THBS3 TIPRL TMCO1 TMEM79 TNFSF18 TNFSF4 TNN TNR TOMM40L TOR1AIP1 TOR1AIP2 TOR3A TPM3 TRIM46 TRMT1L TSACC TSEN15 TSTD1 TTC24 UAP1 UBAP2L UBE2Q1 UBQLN4 UCK2 UFC1 UHMK1 USF1 USP21 VAMP4 VANGL2 VHLL VSIG8 XCL1 XCL2 XPR1 YY1AP1 ZBTB37 ZBTB7B ZNF648
Column: Table_4.xlsx-C4_amp_genes_conf_90-1q24_1
Caption: loci, such as 11q13.3 and 9p21.3, only had no significant amplification in C1 ( **Supplemental Tables 4**)  Click here for additional data file

Genes (37): BPHL CAGE1 CDYL DUSP22 ECI2 EXOC2 F13A1 FAM217A FAM50B FARS2 FOXC1 FOXF2 FOXQ1 GMDS HUS1B IRF4 LY86 LYRM4 MYLK4 NQO2 NRN1 PPP1R3G PRP4K PSMG4 PXDC1 RIOK1 RIPK1 RPP40 RREB1 SERPINB1 SERPINB6 SERPINB9 SLC22A23 SSR1 TUBB2A TUBB2B WRNIP1
Column: Table_4.xlsx-C4_amp_genes_conf_90-6p25_3
Caption: loci, such as 11q13.3 and 9p21.3, only had no significant amplification in C1 ( **Supplemental Tables 4**)  Click here for additional data file

Genes (69): ABHD8 ADGRE2 ADGRE3 AKAP8 AKAP8L ANKLE1 ANO8 AP1M1 BABAM1 BRD4 C19orf44 CALR3 CASP14 CHERP CIB3 CLEC17A CPAMD8 CYP4F11 CYP4F12 CYP4F2 CYP4F22 CYP4F3 CYP4F8 DDA1 DNAJB1 EPHX3 EPS15L1 F2RL3 FAM32A GTPBP3 HACL2 HAUS8 HSH2D KLF2 MED26 MRPL34 MYO9B NDUFB7 NOTCH3 NR2F6 NWD1 OCEL1 OR10H1 OR10H2 OR10H3 OR10H4 OR10H5 OR1I1 OR7A10 OR7A17 OR7A5 OR7C1 OR7C2 PGLYRP2 RAB8A RASAL3 SIN3B SLC1A6 SLC35E1 SMIM7 SYDE1 TECR TEKTL1 TMEM38A TPM4 USE1 USHBP1 WIZ ZNF333
Column: Table_4.xlsx-C4_amp_genes_conf_90-19p13_12
Caption: loci, such as 11q13.3 and 9p21.3, only had no significant amplification in C1 ( **Supplemental Tables 4**)  Click here for additional data file

Genes (75): ABCB8 ABCF2 ACTR3B ACTR3C AGAP3 AOC1 ASB10 ASIC3 ATG9B ATP6V0E2 C7orf33 CDK5 CHPF2 CNPY1 CNTNAP2 CRYGN CUL1 DNAJB6 DPP6 DRC11L EN2 EZH2 FASTK GALNT11 GALNTL5 GBX1 GIMAP1 GIMAP1-GIMAP5 GIMAP2 GIMAP4 GIMAP5 GIMAP6 GIMAP7 GIMAP8 HTR5A INSIG1 KCNH2 KMT2C KRABD3 LMBR1 LOC728743 LRRC61 MNX1 NOM1 NOS3 NUB1 PAXIP1 PDIA4 PRKAG2 PTPRN2 RARRES2 RBM33 REPIN1 RHEB RNF32 SHH SLC4A2 SMARCD3 TMEM176A TMEM176B TMUB1 UBE3C WDR86 XRCC2 ZNF212 ZNF282 ZNF398 ZNF425 ZNF467 ZNF746 ZNF775 ZNF777 ZNF783 ZNF786 ZNF862
Column: Table_4.xlsx-C4_amp_genes_conf_90-7q36_1
Caption: loci, such as 11q13.3 and 9p21.3, only had no significant amplification in C1 ( **Supplemental Tables 4**)  Click here for additional data file

Genes (52): ABCA13 ADGRV1 ALB APOB ARID1A ARID2 AXIN1 BAP1 BIRC6 CACNA1E COL11A1 CSMD1 CSMD3 CTNNB1 CUBN DNAH5 DNAH6 DNAH7 DNAH8 DOCK2 EYS FAT3 FLG FRAS1 FREM2 HMCN1 KMT2D LRP1 LRP1B LRTM3 MUC16 MUC4 MYT1L OBSCN PCDH15 PCLO PKHD1L1 PREX2 PRKDC PRUNE2 PTPRQ RB1 RYR1 RYR2 RYR3 SDK1 SPTA1 TP53 TTN USH2A WDR87 XIRP2
Column: Table_3.xlsx-mut_f-Unnamed_0
Caption: DNAH7, CSMD1, RB1, FRAS1, and KMT2D, the most frequent alterations identified in LIHC ( **Supplemental Table 3**)  Click here for additional data file

Genes (98): ACAP3 ACOT7 ACTRT2 AGRN AJAP1 ANKRD65 ARHGEF16 ATAD3A ATAD3B ATAD3C AURKAIP1 B3GALT6 C1QTNF12 C1orf159 C1orf174 CALML6 CCDC27 CCNL2 CDK11A CDK11B CEP104 CFAP74 CHD5 CPTP DFFB DNAJC11 DVL1 ESPN FAAP20 FNDC10 GABRD GNB1 GPR153 HES2 HES3 HES4 HES5 ICMT INTS11 ISG15 KCNAB2 KLHL17 KLHL21 LRRC47 MEGF6 MIB2 MMEL1 MMP23B MORN1 MRPL20 MXRA8 NADK NOC2L NOL9 NPHP4 OR4F16 OR4F29 OR4F5 PANK4 PERM1 PEX10 PHF13 PLCH2 PLEKHG5 PLEKHN1 PRDM16 PRKCZ PRXL2B PUSL1 RER1 RNF207 RNF223 RPL22 SAMD11 SCNN1D SDF4 SKI SLC35E2B SMIM1 SSU72 TAS1R1 TAS1R3 THAP3 TMEM240 TMEM278 TMEM52 TNFRSF14 TNFRSF18 TNFRSF25 TNFRSF4 TP73 TPRG1L TTC34 TTLL10 UBE2J2 VWA1 WRAP73 ZBTB48
Column: Table_5.xlsx-C1_del_genes_conf_90-1p36_32
Caption: Through the description of the entire cluster of CNV landscapes ( Figure **5**)  Click here for additional data file

Genes (5): ARHGEF19 CPLANE2 EPHA2 FBXO42 SZRD1
Column: Table_5.xlsx-C1_del_genes_conf_90-1p36_13
Caption: Through the description of the entire cluster of CNV landscapes ( Figure **5**)  Click here for additional data file

Genes (106): ABCD4 ACOT1 ACOT2 ACOT4 ACOT6 ACYP1 ADAM20 ADAM21 ADCK1 AHSA1 ALDH6A1 ALKBH1 ANGEL1 AREL1 BATF BBOF1 CEP128 CIPC COQ6 COX16 DCAF4 DIO2 DLST DNAL1 DPF3 EIF2B2 EML5 ENTPD5 ERG28 ESRRB FAM161B FCF1 FLRT2 FLVCR2 FOS FOXN3 GALC GPATCH2L GPR65 GSTZ1 GTF2A1 HEATR4 IFT43 IRF2BPL ISCA2 ISM2 JDP2 KCNK10 LIN52 LRRC74A LTBP2 MAP3K9 MED6 MIDEAS MLH3 NEK9 NGB NOXRED1 NPC2 NRXN3 NUMB PAPLN PCNX1 PGF PNMA1 POMT2 PROX2 PSEN1 PTGR2 PTPN21 RBM25 RGS6 RIOX1 RPS6KL1 SAMD15 SEL1L SIPA1L1 SLC10A1 SLC8A3 SLIRP SMOC1 SNW1 SPATA7 SPTLC2 STON2 SYNDIG1L SYNJ2BP SYNJ2BP-COX16 TGFB3 TMED10 TMED8 TMEM63C TSHR TTC8 TTC9 TTLL5 VASH1 VIPAS39 VRTN VSX2 YLPM1 ZC2HC1C ZC3H14 ZDHHC22 ZFYVE1 ZNF410
Column: Table_5.xlsx-C1_del_genes_conf_90-14q31_3
Caption: Through the description of the entire cluster of CNV landscapes ( Figure **5**)  Click here for additional data file

Genes (53): ADAMTS3 AMBN AMTN ANKRD17 CABS1 CENPC COX18 CSN1S1 CSN2 CSN3 DCK ENAM EPHA5 FDCSP GC GNRHR GRSF1 HTN1 HTN3 JCHAIN MOB1B MUC7 NPFFR2 ODAM OPRPN PRR27 RUFY3 SLC4A4 SMR3A SMR3B STAP1 STATH SULT1B1 SULT1E1 TECRL TMPRSS11A TMPRSS11B TMPRSS11D TMPRSS11E TMPRSS11F UBA6 UGT2A1 UGT2A2 UGT2A3 UGT2B10 UGT2B11 UGT2B15 UGT2B17 UGT2B28 UGT2B4 UGT2B7 UTP3 YTHDC1
Column: Table_5.xlsx-C1_del_genes_conf_90-4q13_3
Caption: Through the description of the entire cluster of CNV landscapes ( Figure **5**)  Click here for additional data file

Genes (148): ABRACL ACAT2 ADAT2 ADGB ADGRG6 AFDN AGPAT4 AIG1 AKAP12 ARFGEF3 ARID1B C6orf118 C6orf120 CCDC170 CCDC28A CCR6 CEP43 CITED2 CLDN20 CNKSR3 DACT2 DCPH1 DLL1 DYNLT1 DYNLT2 ECT2L EPM2A ERMARD ESR1 EZR FAM120B FBXO30 FBXO5 FNDC1 FRMD1 FUCA2 GINM1 GPR31 GRM1 GTF2H5 HEBP2 HECA HIVEP2 IFNGR1 IGF2R IL20RA IL22RA2 IPCEF1 IYD KATNA1 KIF25 LATS1 LPA LRP11 LTV1 MAP3K4 MAP3K5 MAP7 MAS1 MPC1 MRPL18 MTHFD1L MTRF1L MYCT1 NHSL1 NMBR NOX3 NUP43 OLIG3 OPRM1 PACRG PBOV1 PCMT1 PDCD2 PDE10A PERP PEX3 PEX7 PHACTR2 PHF10 PLAGL1 PLEKHG1 PLG PNLDC1 PPIL4 PPP1R14C PRKN PRR18 PSMB1 QKI RAB32 RAET1E RAET1G RAET1L REPS1 RGS17 RMND1 RNASET2 RPS6KA2 RSPH3 SAMD5 SASH1 SCAF8 SERAC1 SF3B5 SFT2D1 SHPRH SLC22A1 SLC22A2 SLC22A3 SLC35D3 SMOC2 SNX9 SOD2 STX11 STXBP5 SUMO4 SYNE1 SYNJ2 SYTL3 TAB2 TAGAP TBP TBXT TCP1 TFB1M THBS2 TIAM2 TMEM181 TMEM242 TNFAIP3 TTLL2 TULP4 TXLNB ULBP1 ULBP2 ULBP3 UNC93A UST UTRN VIP VTA1 WDR27 WTAP ZBTB2 ZC2HC1B ZC3H12D ZDHHC14
Column: Table_5.xlsx-C1_del_genes_conf_90-6q26
Caption: Through the description of the entire cluster of CNV landscapes ( Figure **5**)  Click here for additional data file

Genes (99): ADAMTS6 AGGF1 AK6 ANKDD1B ANKRA2 ANKRD31 AP3B1 ARHGEF28 ARSB BDP1 BHMT BHMT2 BTF3 CARTPT CCDC125 CCNB1 CD180 CDK7 CENPH CENPK CERT1 CRHBP CWC27 DEPDC1B DIMT1 DMGDH ELOVL7 ENC1 ERBIN ERCC8 F2R F2RL1 F2RL2 FAM169A FCHO2 FOXD1 GCNT4 GFM2 GTF2H2 GTF2H2C GTF2H2C_2 HEXB HMGCR HOMER1 HTR1A IPO11 IQGAP2 JMY KGD4 KIF2A LHFPL2 LRRC70 MAP1B MARVELD2 MAST4 MCCC2 MRPS27 NAIP NDUFAF2 NLN NSA2 OCLN OTP PDE4D PDE8B PIK3R1 POC5 POLK PPWD1 PTCD2 RAD17 RGS7BP RNF180 S100Z SCAMP1 SERF1A SERF1B SGTB SHISAL2B SLC30A5 SMIM15 SMN1 SMN2 SREK1 SREK1IP1 SV2C TAF9 TBCA TENT2 TMEM171 TMEM174 TNPO1 TRAPPC13 TRIM23 UTP15 WDR41 ZBED3 ZNF366 ZSWIM6
Column: Table_5.xlsx-C1_del_genes_conf_90-5q12_1
Caption: Through the description of the entire cluster of CNV landscapes ( Figure **5**)  Click here for additional data file

Genes (8): DUSP26 MAK16 NRG1 POFUT3 PURG RNF122 TTI2 WRN
Column: Table_5.xlsx-C1_del_genes_conf_90-8p12
Caption: Through the description of the entire cluster of CNV landscapes ( Figure **5**)  Click here for additional data file

Genes (117): ABCB11 ACVR1 ACVR1C ACVR2A ARL5A ARL6IP6 ATF2 ATP5MC3 B3GALT1 BAZ2B BBS5 CACNB4 CCDC148 CD302 CDCA7 CERS6 CFAP210 CHN1 CHRNA1 CIRSR COBLL1 CSRNP3 CYBRD1 CYTIP DAPL1 DCAF17 DHRS9 DLX1 DLX2 DPP4 DYNC1I2 EPC2 ERICH2 ERMN FAP FASTKD1 FIGN FMNL2 G6PC2 GAD1 GALNT13 GALNT3 GALNT5 GCA GCG GORASP2 GPD2 GPR155 GRB14 HAT1 IFIH1 ITGA6 ITGB6 KCNH7 KCNJ3 KIF5C KLHL23 KLHL41 LRP2 LY75 LY75-CD302 LYPD6 LYPD6B MAP3K20 MBD5 METAP1D METTL5 METTL8 MMADHC MYO3B NEB NMI NOSTRIN NR4A2 OLA1 ORC4 PDK1 PHOSPHO2 PHOSPHO2-KLHL23 PKP4 PLA2R1 PPIG PRPF40A PSMD14 RAPGEF4 RBM43 RBMS1 RIF1 RND3 RPRM SCN1A SCN2A SCN3A SCN7A SCN9A SCRN3 SLC25A12 SLC38A11 SLC4A10 SP3 SP5 SP9 SPC25 SSB STAM2 STK39 TANC1 TANK TBR1 TLK1 TNFAIP6 TTC21B UBR3 UPP2 WDSUB1 WIPF1 XIRP2
Column: Table_5.xlsx-C1_del_genes_conf_90-2q24_2
Caption: Through the description of the entire cluster of CNV landscapes ( Figure **5**)  Click here for additional data file

Genes (150): AKAP11 ALG11 ALG5 ALOX5AP ARL11 ATP7B B3GLCT BRCA2 C13orf42 CAB39L CBY2 CCDC122 CCDC169 CCDC169-SOHLH2 CCDC70 CCNA1 CDADC1 CDX2 CKAP2 CNMD COG3 COG6 CPB2 CSNK1A1L CYSLTR2 DCLK1 DGKH DHRS12 DLEU7 DNAJC15 EBPL ELF1 ENOX1 EPSTI1 ERICH6B ESD EXOSC8 FAM124A FAM216B FLT1 FLT3 FNDC3A FOXO1 FREM2 FRY GPALPP1 GSX1 GTF2F2 GTF3A HMGB1 HNRNPA1L2 HSPH1 HTR2A INTS6 ITM2B KATNAL1 KBTBD6 KBTBD7 KCNRG KCTD4 KL KPNA3 LACC1 LCP1 LHFPL6 LNX2 LPAR6 LRCH1 LRRC63 MAB21L1 MED4 MEDAG MLNR MRPS31 MTIF3 MTRF1 MTUS2 N4BP2L1 N4BP2L2 NAA16 NBEA NEK3 NEK5 NHLRC3 NUDT15 NUFIP1 OLFM4 PAN3 PCDH17 PCDH8 PDS5B PDX1 PHF11 POLR1D POMP POSTN PROSER1 PRR20A PRR20B PRR20C PRR20D RASL11A RB1 RCBTB1 RCBTB2 RFC3 RFXAP RGCC RNASEH2B RUBCNL RXFP2 SERP2 SERPINE3 SERTM1 SETDB2 SETDB2-PHF11 SIAH3 SLC25A15 SLC25A30 SLC46A3 SLC7A1 SMAD9 SMIM2 SOHLH2 SPART SPRYD7 STARD13 STOML3 SUCLA2 SUGT1 SUPT20H TEX26 THSD1 TMEM272 TNFSF11 TPT1 TRIM13 TRPC4 TSC22D1 UBL3 UFM1 URAD USPL1 UTP14C VPS36 VWA8 WBP4 WDFY2 ZAR1L ZC3H13
Column: Table_5.xlsx-C1_del_genes_conf_90-13q14_2_1
Caption: Through the description of the entire cluster of CNV landscapes ( Figure **5**)  Click here for additional data file

Genes (354): AADAT ABCE1 ABCG2 ABHD18 ABRAXAS1 ADAD1 ADH1A ADH1B ADH1C ADH4 ADH5 ADH6 ADH7 AFF1 AFG2A AIMP1 ALPK1 ANAPC10 ANK2 ANKRD50 ANTXR2 ANXA10 ANXA3 ANXA5 AP1AR APELA AREG ARFIP1 ARHGAP10 ARHGAP24 ARHGEF38 ARLN ARSJ ART3 ASIC5 ATOH1 BANK1 BBS12 BBS7 BDH2 BLTP1 BMP2K BMP3 BMPR1B BTC C4orf17 C4orf33 C4orf36 C4orf46 C4orf51 CAMK2D CASP6 CBR4 CCDC158 CCNA2 CCNG2 CCNI CCSER1 CDKL2 CDS1 CENPE CFAP299 CFI CISD2 CLCN3 CLGN CNOT6L COL25A1 COPS4 COQ2 CPE CTSO CXCL1 CXCL10 CXCL11 CXCL13 CXCL2 CXCL3 CXCL5 CXCL6 CXCL8 CXCL9 CXXC4 CYP2U1 DAPP1 DCHS2 DCLK2 DDIT4L DDX60 DDX60L DKK2 DMP1 DNAJB14 DSPP EDNRA EGF EIF4E ELF2 ELMOD2 ELOVL6 EMCN ENOPH1 ENPEP EPGN EREG ETFDH ETNPPL EXOSC9 FABP2 FAM13A FAM241A FAM47E FAM47E-STBD1 FAT4 FBXW7 FGA FGB FGF2 FGF5 FGG FHDC1 FHIP1A FNIP2 FRAS1 FREM3 FSTL5 G3BP2 GAB1 GALNTL6 GAR1 GASK1B GATB GIMD1 GK2 GK3 GLRB GPAT3 GPRIN3 GRIA2 GRID2 GSTCD GUCY1A1 GUCY1B1 GYPA GYPB GYPE H2AZ1 HADH HELQ HERC3 HERC5 HERC6 HHIP HNRNPD HNRNPDL HPF1 HPGDS HPSE HSD17B11 HSD17B13 HSPA4L IBSP IL15 IL2 IL21 INPP4B INTS12 INTU JADE1 KLHL2 KLHL8 LAMTOR3 LARP1B LARP7 LEF1 LIN54 LRAT LRBA LRIT3 LSM6 MAB21L2 MAD2L1 MAML3 MANBA MAP9 MAPK10 MCUB MEPE METAP1 METTL14 MFAP3L MFSD8 MGARP MGAT4D MGST2 MMAA MMRN1 MND1 MRPL1 MRPS18C MSMO1 MTHFD2L MTTP MYOZ2 NAA11 NAA15 NAAA NAF1 NAP1L5 NDNF NDST3 NDST4 NDUFC1 NEK1 NEUROG2 NFKB1 NKX6-1 NOAZFP NOCT NPNT NPY1R NPY2R NPY5R NR3C2 NUDT6 NUDT9 NUP54 ODAPH OSTC OTUD4 PABPC4L PALLD PAPSS1 PAQR3 PARM1 PCDH10 PCDH18 PDE5A PDGFC PDHA2 PDLIM5 PF4 PF4V1 PGRMC2 PIGY PITX2 PKD2 PLA2G12A PLAC8 PLK4 PLRG1 POU4F2 PPA2 PPBP PPEF2 PPID PPM1K PPP3CA PRDM5 PRDM8 PRKG2 PRMT9 PRSS12 PRSS48 PTPN13 QRFPR RAB33B RAP1GDS1 RAPGEF2 RASGEF1B RASSF6 RBM46 RCHY1 RNF150 RNF175 RPL34 RPS3A RRH RXFP1 SCARB2 SCD5 SCLT1 SCOC SDAD1 SEC24B SEC24D SEC31A SETD7 SFRP2 SGMS2 SH3D19 SH3RF1 SHROOM3 SLC10A6 SLC10A7 SLC25A31 SLC39A8 SLC7A11 SLC9B1 SLC9B2 SMAD1 SMARCA5 SMARCAD1 SMIM31 SMIM43 SNCA SOWAHB SPARCL1 SPMIP2 SPOCK3 SPP1 SPRY1 STBD1 STPG2 SYNPO2 TACR3 TBC1D9 TBCK TDO2 TET2 THAP6 THAP9 TIFA TIGD2 TIGD4 TKTL2 TLL1 TLR2 TMA16 TMEM131L TMEM144 TMEM150C TMEM154 TMEM184C TMEM192 TNIP3 TRAM1L1 TRIM2 TRIM60 TRIM61 TRMT10A TRPC3 TSPAN5 TTC29 UBE2D3 UCP1 UGT8 UNC5C USO1 USP38 USP53 WDFY3 ZGRF1 ZNF827
Column: Table_5.xlsx-C1_del_genes_conf_90-4q31_21
Caption: Through the description of the entire cluster of CNV landscapes ( Figure **5**)  Click here for additional data file

Paper: PMC9339643 (part 1 of 4)
